Paper: PMC9415864
Gene lists read by software from the paper's tables and supplementary files (Rummagene). Names were converted to human gene symbols, whatever the organism studied; row order is not kept.

Column: molecules-27-05258.nxml--Chain_Length
Caption: aliphatic. This review focusses on C2 to C10 straight-chain aliphatic aldehydes, as listed in **Table 1**  Overview of straight-chain aliphatic aldehydesC2C3C4C5C6C7C8C9C10
Genes (8): C12orf57 C2 C3 C4A C5 C6 C7 C9
